Gene lists read by software from the paper's tables and supplementary files (Rummagene). Names were converted to human gene symbols, whatever the organism studied; row order is not kept.

Genes (8): TRAF1, SPRY1, TRAF2, SPRY2, RGS17, PRDM14, RBCK1, RGS20
Column: 1471-213X-12-29.pdf-1-PDLIM7_LMP-1

Genes (18): PFKM, HOXA1, KRTAP3-3, HSD3B7, PLSCR4, COQ8B, PCSK5, PITX2, RAB33A, KRTAP26-1, ABHD17A, GP9, KRT81, AGPAT1, SMOC1, KRTAP5-9, KRTAP3-2, ZZZ3
Column: 1471-213X-12-29.nxml--Protein_symbol
Caption: We tested the 4**5**  Functional classification of Hoxa1 interactorsMDFIPDLMI7 (LMP-1)PLZFSMOC1PDCD6IPRab33ASPRY2TRAPPC6ATRIM23 (ARD1)FHL5 (ACT)GRN precursorHOXA1HOXD3HSFY1IKZF2 (Helios)LPXNMDFI (I-mfa)N4BP2L2OGTPITX2PLSCRPRDM14RBCK1TRIP6ZBTB16 (PLZF)ZBTB32 (FAZF)ZZZ3EFEMP2GRNKRT81KRTAPRAB33ARBPMS

Genes (12): RGS20, MGAT5B, SPRY2, LPXN, PLSCR1, TRIP6, TRAF1, MDFI, TRAF2, RBCK1, SPRY1, LGALS13
Column: 1471-213X-12-29.nxml--Interactor

Genes (22): PDCD6IP, HSFY1, ZBTB16, SPRY2, TRIP6, HOXD3, SMOC1, RBPMS, EFEMP2, TRAPPC6A, LPXN, MDFI, OGT, PRDM14, KRT81, PITX2, HOXA1, RBCK1, GRN, ZZZ3, RAB33A, N4BP2L2
Column: 1471-213X-12-29.nxml--Interactor_1

Paper: PMC3514159
